Source: Rummagene, which extracts columns of genes from supplementary tables. Genes are given as human symbols even where the study used another organism, and not in the table's order.

Genes (181): TRIP4, LARS1, CACNA2D1, EXOSC9, SRA1, JCAD, STK39, CCDC124, ARF4, ARHGEF1, SH3GLB2, AKAP8L, VPS29, MRPL14, PGAM1, SWAP70, RAP1GDS1, MKRN2, NFXL1, KCMF1, ANXA2, AK1, APPL2, ANXA6, SYNM, NEXN, TCP1, PCYT2, GSTK1, YBX3, MYOF, PRKACA, AP3M1, API5, CAMLG, DNAJB2, NAP1L1, CAT, HERC4, DBI, BPHL, PPHLN1, CYFIP1, PRMT1, ALCAM, ACTR3, OSBP, P2RX4, PPP1CA, FABP3, LASP1, SORBS3, SNX5, TRIO, PKM, ADISSP, UBA3, PPA2, TFE3, UBR2, SEC24C, PDLIM2, PRKAR2B, GSN, THTPA, HDAC7, GAA, ZSCAN18, ARPC1B, UTP6, EIF2AK2, ACTR1A, PCMT1, GSTM3, OGFR, UFM1, DCTN4, GOLGA4, RABGAP1, CYB5A, RAB11FIP5, VAV2, RPN2, EDC4, RUFY1, EIF3B, HIP1R, INF2, PSMD5, UBE2L3, WDR26, ARHGEF2, ACBD5, ARHGAP1, CPNE1, DYNLT1, AP3B1, CSRP2, ARPC4, CLIP1, ISCU, SCRIB, SUCLG1, TUBB3, DDAH1, AP2A1, DEK, SAR1A, MCCC1, GNA11, ME1, LRRC47, RNF7, MACF1, MYG1, MAPK3, PDAP1, SMS, CDV3, PTPN11, BLVRA, MVP, CRNKL1, IPO9, FBLN1, ITCH, DKC1, PACS1, ZW10, FERMT2, GSTM1, ARPC3, BCR, PAK4, CD46, PFAS, RARS1, STBD1, ALDH7A1, SPAG9, ATG3, SORD, RAB11A, EIF4A2, FHOD1, SYNGR2, NEK9, NDUFB5, APEH, RRAS2, JPT1, RETSAT, KANK1, PCBP2, TXNDC17, BCAS3, TOR4A, PLAA, NCK2, RRM2B, COPS4, EML2, ENSA, SKIC2, BORCS6, TPM3, EIF5A, CD81, TLX3, TUBB4A, HEXB, MVD, RBBP4, COPS7B, BRK1, ELMO2, MPZL1, TPM4, COPS9, CLTB, SZRD1
Column: 12951_2022_1387_MOESM3_ESM.xlsx-Sheet1-Unnamed_2
Caption: we identified and analyzed the protein by mass spectrometry-based quantitative proteomics. A total of **3**  Additional file 3: Table S3. Down-regulated differential abundance proteins in HPL treated SHED

Genes (6): APOE, FERMT3, CD44, PF4, APOD, MIF
Column: 12951_2022_1387_MOESM5_ESM.xlsx-Sheet1-Unnamed_2
Caption: SHED. The results showed that there were widespread interactions between these proteins (Additional file **5**)  Additional file 5: Table S5. Proteins related to cell migration and angiogenesis in term of protein profile

Genes (23): LPXN, C10orf90, APOB, APOD, FERMT3, APOE, C4B, ITIH3, PF4, YIF1A, HRNR, PRNP, LARP6, ZFHX3, ITIH4, TSPYL5, GOPC, CD44, ITIH2, EMILIN1, APOC1, MIF, HPX
Column: 12951_2022_1387_MOESM2_ESM.xlsx-Sheet1-Unnamed_2
Caption: we identified and analyzed the protein by mass spectrometry-based quantitative proteomics. A total of 3**2**  Additional file 2: Table S2. Up-regulated differential abundance proteins in HPL treated SHED

Genes (6): CD19, CD34, THY1, NT5E, CD14, PTPRC
Column: 12951_2022_1387_MOESM4_ESM.xlsx-Sheet1-Additional_file_4_Table_S4_The_expression_positive_rate_of_surface_markers_in_flow_cytometry
Caption: SHED by flow cytometry. The expression level of the surface markers of SHED were CD1**4**  Additional file 4: Table S4. The expression positive rate of surface markers in flow cytometry

Paper: PMC8976277
